Source: Rummagene, which extracts columns of genes from supplementary tables. Genes are given as human symbols even where the study used another organism, and not in the table's order.

Genes (20): MTOR, IKZF1, BCL6, KRAS, MSH6, GNAS, BRCA2, ABL1, FANCD2, SMAD4, CREBBP, ATM, KDM6A, ERCC5, KMT2D, CDK12, EP300, NOTCH2, TP53, SF3B1
Column: oncotarget-09-25957-s002.xlsx-ST1_GeneVar_Primaries-Gene_Symbol
Caption: the brain metastases. This resulted in 327 variants in 25 genes (Figure 4 and **Supplementary Table 2**)

Genes (25): AR, GNAS, MTOR, KRAS, BRCA2, PDGFRA, SMO, ERBB4, ABL1, EP300, NF1, IKZF1, PMS2, FGFR2, CBLB, TP53, BUB1B, KMT2D, RET, ERCC5, BRCA1, FGFR3, CDK12, BCL6, TSC1
Column: oncotarget-09-25957-s003.xlsx-ST2_GeneVar_Mets-Gene_Symbol
Caption: multiplex PCR of 160 genes was done using GeneRead DNAseq Comprehensive Cancer Panel V2 (**Supplementary Table 3**)

Paper: PMC5995256
